Paper: PMC9254501 (part 1 of 9)
Gene lists read by software from the paper's tables and supplementary files (Rummagene). Names were converted to human gene symbols, whatever the organism studied; row order is not kept.

Column: mmc5.xlsx-AS_events_s1_vs_s0-s1_s0_A3SS_significant
Caption: Table S5
Genes (1701): TTLL3, SNAP23, GOLGA8B, TSPAN14, USF2, CDK10, CREM, ATP13A2, PARPBP, UBR7, IMMT, CTDSP2, FGGY, GLB1L2, TMEM258, ELMOD3, PRPSAP2, LRRC75B, BCL2L12, FRMD8, BRSK1, OCEL1, PYM1, APOL3, SNAP25, SSC4D, C8G, FOXM1, PPP6R3, MAP4K4, METTL15, ROBO1, DIP2C, ZFYVE16, PCNX3, ZHX3, SNED1, PCMTD2, MARCHF7, CLMN, DEDD2, C2CD5, NCALD, MTMR12, ELK3, UBIAD1, LRRFIP1, DUS4L, RBM42, ADARB1, MTERF4, PRR5L, PNPLA7, CTNNBIP1, CNPY3, RPL23A, AP3S1, FSCN2, MCRIP2, CLIC5, TNFRSF19, SHFL, PELI3, HAUS4, BBOF1, CPNE1, ATP5MG, ANKRD33B, SRRM1, TUG1, RARS2, IL4I1, TRIM9, NOXA1, CEP57L1, PRR5, CCDC30, NSMAF, MMAB, FLII, PSPH, KTN1, BCL2L2, LRRC34, ZNF273, USP8, GALNT11, SPATS2L, TOP6BL, CFAP70, CTNND1, NF1, RNF146, AREL1, ZNF641, PSAP, CDC37, SH3BP2, ADGRB2, CENPE, ATOSB, ITGA10, GRHL3, BTBD16, MPST, FBF1, MOV10, POLD1, PILRB, LMTK1, ZNF12, BDH2, MRPS25, PPP1R37, IL1RAP, ALKBH3, EFHD2, SMAP1, LINS1, RBM23, LOC102724594, B4GALNT1, FLT3LG, EMC10, ESM1, SUPT7L, NRIP1, GATD3, HDX, WDR20, PHACTR4, RASGRP3, SPATA6, UNC45A, RSRC2, NAA25, BACH2, CEP170, POGZ, BUD23, DCAF17, FASTK, RGS19, ELF3, TMTC1, FAM149A, CLCNKB, ADAMTS17, UPF3A, EML2, HPS1, RPL3, TMEM107, MYCBP2, JPT1, BOC, RPS24, MMP17, ZNF605, MEGF6, CCDC24, TARS2, DCLRE1C, DDHD1, NDUFS8, UROS, RAB24, BICC1, CMIP, CDK7, SORBS2, RPL41, ORC4, TCEAL3, TINAGL1, GLS2, INTU, CCDC18, CDHR3, PRKAR1A, LRRC23, RAPH1, TSGA10, TREH, PHF1, KLK7, SPRY4, ZNF214, ST6GALNAC6, ZNF354B, EXOC3, YDJC, TRMT2B, NHERF2, ARL14EPL, C6orf52, DCXR, CALCOCO1, SHC2, ZNF827, SMPDL3B, NEDD1, GLYCTK, NDUFAF7, DISC1, ITSN1, RASSF7, CC2D1B, ERP44, KLHL2, BKGD, GRB10, GOLGB1, DGLUCY, PIGL, GTF2I, THNSL2, CRYZL1, HSF2BP, SLC68A1, GBA2, ZNF774, SLC66A3, TRPT1, ERCC6, WDR41, TRPV3, SPAG8, HELZ, CCDC77, CDC7, SPTBN2, CALB1, GSDMB, TXNRD1, ZNF276, SLC25A45, BTN3A2, AP3S2, MEGF10, CEP164, PIAS2, SIRAL2, RNASEH2B, MRRF, PPP3CB, MECR, HMGN1, ITPR1, SLC25A26, EVA1A, CPT1C, DMKN, PDLIM2, ZNF611, ZFP62, MECP2, METAP1, NRL, CLTCL1, TATDN2, TYMP, TMEM62, ZNF223, ZNF618, PLA2G6, PISD, TRIM16, VSIG10, UBE2Q2, ZNF527, SLC29A2, LAMTOR3, CEP120, TNPO2, MKS1, TTC21A, SANBR, LRRC51, ZRANB3, CSMD3, FAM184A, PIK3R6, GUK1, PNPLA3, WASF1, ANKRD52, TFR2, USP53, IFT140, IKBKG, DEPDC4, GOSR2, TFDP2, IL24, NAA20, EMC9, PFKFB1, GIPR, RUNX2, REXO5, CARD8, SPIN1, COL6A2, ZFAND2B, EPHA10, SLC25A27, SLCO6A1, RIN3, PLEKHJ1, PIGA, MTSS2, INPP5J, ADGRG2, CARMIL2, NAB2, NTAN1, MPI, STRIP1, RFX2, CNDP2, ETV7, ZNF250, TARDBP, TEKT2, NELFA, MAPK8IP3, DCUN1D2, ZNF692, NMNAT3, ACTG1, ALKBH8, MMP24OS, SLC45A4, TUFT1, AMDHD2, SEC31B, WT1, COMMD6, POLG, GARIN2, PPP1R1C, ZNF45, TMEM255B, ZNF627, CDK11B, PBRM1, TOM1L1, NSUN4, CFAP300, ARHGEF12, GRHPR, DNAH14, LGR6, COL13A1, BTBD3, HMBOX1, DST, ARFRP1, RSRP1, PITPNB, ESRP1, POLR1B, NME4, CPNE9, ATP8B3, DCAF11, ALDH16A1, RNF34, NUDT2, SCNN1D, TUBD1, BCS1L, DENND5A, ARHGAP17, UBN2, TTC8, ZC3H14, NBPF12, ZNG1A, PDPK1, PSME3, CAMLG, LSM14A, PRRG1, DNAH12, PRXL2B, TM2D1, POC1B, PIGO, ITPK1, ILF3, PTPN13, INPP5K, GLOD4, RBM27, MYEOV, C2orf42, AMMECR1L, MACC1, R3HDM1, CATSPER2, SYTL4, ZNF202, KANK1, B9D1, CACNB4, ABCC3, PLEKHG2, ZNF248, EIF4G1, ENOSF1, OSBPL6, UFM1, FADS2, GATAD2A, ZNF691, GARNL3, PADI1, KRT15, TTC31, MSANTD7, CSTPP1, KATNIP, NARS2, LCA5, MAPK1IP1L, SEPTIN6, NBPF26, LARP7, UBOX5, TCP11L2, HMBS, ARHGAP44, SLC17A7, TSACC, RBM6, PML, PCED1A, CCDC66, UPF3B, ARHGAP33, ZNF207, MKNK2, ARIH2, FTCDNL1, HAGH, WDR81, PABPC1L, ZBTB21, TRAPPC13, KIAA1191, SZRD1, GGT5, SULT1C2, CYRIB, EEF1D, ERMARD, SEC16A, ANKS6, HDAC11, PLPP2, PSME3IP1, CDK20, NLRP1, SEC63, IFT122, DYRK4, ZNF808, CNEP1R1, BRIP1, CABIN1, MAP3K15, TMEM175, ICA1L, COL16A1, PSMC3IP, EED, AMBRA1, SHF, RIMS2, ANO4, ELOC, GUCD1, FLNC, BAIAP3, NMU, XRRA1, MINDY2, IFI16, TTC13, TBC1D5, VEPH1, GDPD5, PYROXD2, IRAG1, IQCK, GFRA3, TIAL1, GSN, ERBIN, B4GALT4, MCTP2, QTMAN, TMEM45A, FOXJ3, MBD5, AK8, PCNT, HSF4, NPRL2, ARHGEF10L, ERMAP, RPE, OGT, DMXL2, FUBP1, ELF2, PACSIN2, ZNF816, ZNF3, PAEP, PGAP2, SKA3, MAP1LC3B2, MSANTD2, S100A13, SENP2, DRC4, NSUN3, ZFYVE21, HDAC10, PORCN, LETM2, PHB1, HEMK2, CAMK2G, FAM124A, LTBP1, IFT20, CXXC5, SYTL3, ZBTB7C, LCAT, SLC2A14, ZNF263, PLB1, WDR91, NDOR1, FBXW10, ARMC10, CD22, TAMM41, SLC22A15, ZNF138, DENND1C, PIGT, RNASET2, ITGA3, SLC71A2, STING1, CD300A, RHBDL1, ADAM10, FRMPD1, AMN1, VDR, FGFR1, HSD3B7, RBFOX2, RABGEF1, ACACB, TAF1A, TFF2, METTL5, THADA, TMEM259, SREK1, DOCK6, HAP1, APOLD1, STARD3NL, AMPD2, MIER1, CSF3, LPIN1, ABCB8, ERO1A, METTL23, TMOD3, BCL2L13, GTPBP1, CTTN, PINX1, GTF2H2C, DNASE1, KLHDC4, ATXN7, REPS1, DDIT3, VWA5B2, PEAR1, ZNF384, ECT2, SCML1, CD6, TRIM5, AHI1, MRPL48, TROAP, RABL2A, EXO5, ENTPD6, SLC12A8, ABLIM2, TBC1D14, NPM2, PCM1, MYADM, KRT7, TRDMT1, CANT1, RPL17, PWP2, CTSH, LRP8, LIMS2, TMEM44, CCDC191, INTS11, DHRS3, TVP23C, NFKBID, AMD1, EBF3, ANKMY1, ZNF846, NKD2, POLB, CAPN15, MRPL43, USP42, ISOC2, PPP3CA, DOCK3, CACNB3, CYP4V2, PIKFYVE, MAD1L1, C2orf92, SLC11A2, RPGRIP1L, BCO2, BCLAF3, TMEM14B, RNH1, ZNF780B, INCENP, ITGB1BP1, KCNG1, TIMM23B, PFN4, PAX6, PLD1, PLPPR2, NBPF15, ANP32B, SLC38A6, SOX13, PAFAH1B2, SLC25A14, PTPN6, IFT22, PTAFR, CCNE1, IBTK, ERFL, ADGRL1, CEBPZOS, XKR8, MRPS15, HAX1, PIP5K1C, C1QTNF6, ZNF226, OFD1, ANXA2, LAMA5, SLX1B, INO80E, CCNJ, PSRC1, NKAPD1, BTN3A3, ANO6, LRMDA, FAHD2A, AIFM2, TSPAN31, KMT2D, SECISBP2, BCAT2, BCAS3, SLTM, ABCG1, ST3GAL5, GEMIN4, INTS6, IGSF9, RNF216, FKBP10, MYL3, PHLDB1, LRRC37B, CNOT7, INO80B, PLOD3, PPP1R12A, GALE, TATDN1, TADA2A, MOB3A, BRSK2, KCTD7, KLF7, ESYT3, CAPN8, MTA1, CTDP1, HCFC1R1, DENND10, CIZ1, CNOT9, IFI27, SPTBN4, NUF2, ZSCAN9, RGMA, MRPL9, PPIE, NPHP3, TERF1, LARP4, AP1G2, ARSA, TMEM39B, ZSCAN30, DPEP1, COPZ2, ETV6, PABIR3, C14orf93, DPAGT1, UNC13A, ACAD10, COBL, SUN1, HSF1, PRELID2, NAPB, PNKP, TRIM28, ABHD12B, NEURL1B, DIS3L2, LCLAT1, GNPDA1, RLIG1, ZNF322, TMUB2, LOC102724159, EDA, SLC17A9, BAZ2B, POLM, CLBA1, FRS2, RAPGEF2, ZNF189, STEAP2, TFAP2E, PPIL6, ZNF83, ITPRID2, LNX2, DHRS2, PUS10, E2F6, RASSF5, FTO, DSN1, SIRT7, NFAT5, CD44, IMMP1L, FDXR, ATP5PO, PLPP1, PARD6G, AKNAD1, SFXN5, MEIS3, IMPDH1, BFAR, PLXNB1, ARHGEF28, NUDT7, ATP6V0B, INPP5F, MYO15A, MEGF8, USP28, SLC22A17, IFT80, WBP1, SLC35A3, SGSM1, ENPP5, RELCH, TET2, ANKRD13C, TMEM67, NAP1L4, AURKA, DNAJC27, LCA5L, SLC4A3, CHRNB4, ZBP1, CEP290, UBE3A, PDE9A, ZNF35, NRP1, NAGPA, MVD, TCOF1, HM13, RPRD1A, AGBL2, SH3YL1, DAGLB, CFAP119, CRYL1, MDM4, TRIM32, SPEG, G3BP2, MTMR8, TRPV1, FANK1, NEDD4L, CFAP44, MICAL3, NSUN7, NDEL1, B4GALT3, CPLANE2, NDUFC1, FAAP20, ATG13, TCF7L2, AFTPH, SPIDR, PRKAG1, SERPINA1, IQCE, PSTK, HYAL2, PAOX, AGAP4, STRADA, HP1BP3, TNRC6C, ASTN2, ZNF608, PAX8, TARS1, ZC3H8, HSD17B4, METTL25B, ZNF320, PABPC4, ARHGAP21, FGFR4, GKAP1, TTLL6, BRD4, CIITA, SPECC1, PTBP2, ATE1, FUT8, LTBP3, RGS12, TANGO2, RPS6KB2, MTMR3, FAM219B, SMCO2, EMP3, TRPC4AP, ZBTB25, NEO1, EPHX2, NUP62, BTN2A1, PARN, MLPH, FAM193B, USP19, RDH11, KCTD17, OBSL1, CARD9, ZC3H13, MBNL3, ALOX12B, KIF23, NPIPB5, TASOR2, ACSS2, RTN2, RCBTB1, BROX, RNPEPL1, COL9A3, BCAP29, QKI, RBM12B, NOTUM, RHCE, AMZ2, PITPNM2, DNM1L, PKP4, ATXN2L, ZNF317, NSL1, SLC25A17, GPR161, LGMN, PLEKHH2, SIKE1, GFPT2, SLC16A6, SLC16A14, MRPL42, APTX, NPIPA9, TNFAIP2, ZDHHC11, NAT1, ZDHHC20, SYT8, NDUFS1, MTMR2, MRPS28, RAD52, MYRF, ZNF778, AP1G1, SLC44A3, L1CAM, ARMCX4, SLCO4C1, HAPLN3, PATJ, GABARAPL1, DCTD, CORO7-PAM16, SEPTIN11, DBF4B, CCDC183, BANP, FBXO9, ZNF350, NAT9, BTBD9, COLEC11, TOGARAM2, ADGRE2, YAP1, ETV1, ITGAM, TAF5, PHYKPL, AFF1, LSM14B, ZNF41, FAM156B, NDUFA10, TMEM63A, VPS33B, SS18, SLC9A5, TEX264, MAGIX, EIF3E, ENDOV, THAP6, VPS13D, TEPSIN, REC8, EPM2A, RAPGEFL1, UBXN11, THAP9, ASAH2B, FAM114A1, STPG4, VOPP1, ABHD5, HSDL1, ALDOA, CPA5, GINS1, TTPAL, NBAS, AKR1E2, IL12RB2, HEATR6, PPIA, ZNRD2, B9D2, RMND5B, BRPF3, SLCO4A1, ZNF28, TDRD1, LDHD, MMP24, CCDC90B, CBFA2T3, NOD1, GTF2H1, STX16, ZNG1E, PAM, ZMYM6, ASPHD1, DTNBP1, CAP1, ZNF419, TESK2, SPACA6, GRK4, MNMIP1, ANKRD26, BCL2L11, TNK2, TRIM74, ARFGAP2, USP48, ZSCAN26, SCAF11, LTO1, EIF4A2, SPOCD1, ADAMTSL2, LCN10, TRIM66, FAM149B1, MROH6, TFB2M, ARHGAP32, IFT46, CIRBP, ZNF518A, PSMD11, SLC12A4, GPR137, SERGEF, UNC5CL, FHAD1, WSB1, CDK14, ELAVL1, POGLUT1, MRNIP, CPLANE1, SLMAP, IFNGR2, SLC25A16, AURKB, YAF2, NDUFAF6, CENPT, GYG2, ACSL4, ZNF160, RCC1, CREB5, SRR, TMEM182, RUFY3, QARS1, GULP1, PHKG2, ZACN, OSBPL2, SH3PXD2A, ATP11A, UBE2V2, ZNG1B, CCDC57, CUTC, ZNF143, KCNE3, AFMID, KRABD4, ACTMAP, CPT1B, OGFOD3, ZNF444, IL17RC, ARHGEF2, SHROOM1, MDK, BLOC1S5, PATZ1, HYCC2, P4HB, LRRC20, MED17, LTK, SMARCA4, CCDC126, WASHC2A, ADAMTSL5, FBXL13, TRMT1, AGAP6, MSTO1, IRF5, ABCB4, CPSF7, SPATA7, CSMD2, GALK2, ARF4, TLK1, NLE1, TMEM91, CASP8AP2, BRD9, AIFM3, MYL6, IL6R, KLHL24, SLC35A2, PSMC5, NIPA2, WDTC1, NUMA1, MFAP2, PPP4R4, AOPEP, TMTC4, ANK3, SOCS7, DLG4, FIGNL1, USO1, GPR155, ZBTB14, ATG9A, CCT6B, CCDC25, PCSK4, TJP1, MBD1, FHOD3, USP40, C4orf33, ZNF266, ADORA1, VPS28, PRKCE, SUOX, LRP1, ARHGAP27, ETFRF1, PBX4, STAG2, PLCB4, LOC102723996, DDX41, ERGIC3, ACAP1, PPP6R2, DBN1, CBY1, TTC39A, TLL2, TBC1D9B, SMTN, MIB2, B3GALNT1, TSFM, HNF1A, SCART1, CLCN2, UCHL5, SLC23A2, MLKL, DNMT3B, SNRK, ANKRD54, ENTR1, PLEKHG4, HSD11B1L, RGL3, CCDC150, SNX17, JAML, GMPR2, TBC1D32, TBCEL, CYB5R4, GLT8D1, PAN3, TOP3A, FRA10AC1, IP6K2, CD59, ZNF433, EME2, AKAP9, SCLY, DHRS12, UNK, ZNF791, AKT2, PRDM1, OSBPL9, CENPS-CORT, ACBD5, ZNF324B, MRPS6, SHBG, SSBP3, EFNA1, DDX46, RAD51D, ADCY9, RILPL2, E2F8, CEP41, MARK2, NAA16, MOK, ULK3, ZNF561, FOXRED1, AZIN2, BEST1, TSPYL2, CEP70, WARS1, MKI67, PRKCI, SLC25A19, USP45, PAFAH2, SLC52A2, POFUT2, PGAP1, CCDC158, MPPE1, CS, SCN8A, PLAGL1, ALS2CL, DNAL1, ACTR3B, TNIP1, FAM81A, DEF8, CTBP2, RAB15, PRX, TRPM2, ZNF615, NAXD, DRC12, SKAP1, ELAC2, MAPRE3, DCTN1, TONSL, OCIAD1, TRNAU1AP, ZNF721, PPOX, PDIK1L, CFAP144, TPRA1, IQCH, RAD51AP1, CIAO3, BAIAP2, CMTM1, MAPKAP1, SMC4, CFAP69, KCNN4, OGFOD2, CREBZF, GPRASP3, GLB1L, BCKDK, ATP13A3, BHLHE40, RLBP1, EOGT, AP2M1, HROB, EXOC7, CATSPER1, BTBD2, CDCA3, CRAMP1, MCTP1, STAU1, STK31, RACGAP1, TMEM52, CDK2, MBNL2, TNFRSF25, LCOR, VEZT, DZIP3, NBPF1, HTRA2, FKBP7, ZNF573, MEIS2, LTB4R2, DNAJB2, R3HDM2, DOCK7, IL11RA, HSPD1, MPC1, PAX5, SLC35D4, ABCA1, DYNC2H1, MATCAP1, CACNA1D, IRF7, SPOP, FUZ, IL16, PIP4K2C, CHTF18, DENND2B, ASIC1, OSBPL8, BMP1, REV1, ZNF592, ANKRD36B, GAPVD1, TMEM229B, SLC2A8, STAT6, ABCD4, FRMD6, PER1, ZNF195, B3GNT4, B3GAT1, ANKAR, SCAP, CXXC1, C4orf36, DDX17, MPZL1, SMN1, UQCC1, ZSWIM7, SIPA1L1, BTNL9, POLK, WASHC2C, SYNRG, PLD3, NR1H3, EPOR, TMEM116, KAT6A, ZNF91, DTWD1, HIVEP1, CAB39L, TRPV4, PDP2, BEAN1, STK33, ZGPAT, RFFL, RSKR, TPM2, NEK1, TUBGCP6, MBNL1, NT5C2, UTP4, ACHE, NME6, ANK2, ICOSLG, SDCCAG8, PLA2G4B, MTHFSD, ZNF780A, NCAM1, ACACA, KDM1B, MDGA1, RBM44, FBXL2, TMEM267, DCHS1, DAP3, LEF1, ROBO3, GLMP, MOGAT3, DHDDS, DNAAF4, NDUFA12, FLAD1, RAET1G, ABI1, ZSCAN32, CLK4, IMPA1, FBRSL1, RBMS1, BCORL1, TARBP2, RBMS2, CDK5, PRUNE2, RALGAPA1, PRMT7, FAM13B, DHRSX, SBNO1, ZNF706, ZDHHC24, TMPRSS4, DPP7, THAP5, FBXO38, POU2F1, ADAM8, IL15RA, NBPF9, TRIM45, ANKRD10, PHC1, CHD6, TIMCC, ZNF26, DGKD, CCDC188, NIN, IKZF4, SLC38A9, OSER1, NUB1, ZNF254, DDHD2, GAS6, ECHDC2, DYSF, BOD1L1, RACK1, TLDC2, RTN4, SAMD4B, EIPR1, MYO1F, P2RX6, CR2, PLXNB2, SPAG4, NEK5, GSTM4, KLHL30, NIPA1, ADAM22, C21orf58, TSPAN5, TMEM147, TRA2A, KIF12, CAMK2B, ETF1, MFF, MVB12B, ABCC1, WNK2, FBXO25, CRELD1, MZF1, TOP3B, TNRC6A, RNF38, PUF60, TMBIM6, IDNK, MROH8, MED12L, IVNS1ABP, ST3GAL3, NR2C2, SH3TC1, IRF3, ZZEF1, ATXN1, TEDC1, CALD1, NAV3, MCMDC2, SPMIP5, ITGB7, FOXN2, SMYD3, ZNF695, TMCO4, SNUPN, NPAS1, FCSK, CEP131, MPP2, GRIN1, MYNN, NAGLU, EPB41L1, ENC1, MOB4, OR51B5, TMBIM1, GDPD3, PAM16, IZUMO1, EPS8L1, MTMR11, GAS7, ST7L, PAK4, EXTL3, MAP4, EVA1C, GABRA3, PPIL3, TLN2, AKT1, DGKA, PRUNE1, TNC, CHEK1, ZNF17, TUSC2, DHDH, KLRK1, DNAJB4, OBSCN, UBE2K, DBI, RBM10, MPHOSPH9, KLK10, GPATCH8, NDRG2, ZNF786, SERF2, PTGES3L-AARSD1, NT5C3A, CHD3, TRMU, SMARCD3, CCDC148, SLC25A43, NSMF, PLEKHM1, MAP2K3, SRSF5, IRAK4, CENPX, ASAP2, LBX2, ZFAND4, PRPF39, MLXIPL, RNF19A, GIPC1, CCDC93, ZNF410, MCEE, PCGF3, TKFC, MAP3K7CL, C8orf58, PAQR3, PLEKHH3, RWDD3, BECN1, PTK2B, SGSH, CDK11A, GOLGA6A, ZNF782, TEX22, DHX58, ASCC2, SLC25A23, CCP110, SPEF2, IL17RE, UBE2V1, PIWIL4, ZNF551, CORO6, DALRD3, CNOT1, ESYT2, IQSEC2, ZNF664, ZNF185, CEP192, ENGASE, ITGB1, RPS6KL1, IFT52, ZFPM2, SYT7, FAHD2B, WDR27, PLEKHG3, CRAT, C3orf18, NDUFS3, DAG1, ANKDD1A, PLEKHG1, C9orf78, HDAC7, MBTD1, HPN, QSOX2, TIRAP, CDKN2A, PARD3B, MFSD8, GPC2, DCST2, PRDM5, ULK4, SPIN3, SETD9, HNRNPH1, ZNF10, LYG1, KLHDC1, METTL8, ZCWPW1, RBP1, FLOT2, TTC23, PLCD1, HARS2, ATP7B, SNAPC5, HACD3, DNHD1, TARBP1, KLC1, BICD1, PUS1, EXOG, TRAPPC9, FCGRT, PHB2, AMT, ANAPC11, ARNT, MACF1, EFEMP2, MFAP3L, CFAP61, CELF1, SMG7, PCYT1A, MRPL55

Column: mmc5.xlsx-AS_events_s1_vs_s0-Unnamed_1
Caption: Table S5
Genes (1697): PITPNB, ZNF138, NDRG2, SIRT7, PLXNB1, TRA2A, LSM14A, MTMR8, CFAP61, SEC31B, BDH2, HMBS, LAMA5, TMEM39B, CCDC148, LMTK1, NME6, ZNF26, VWA5B2, ZNF692, DENND10, MOV10, ANK2, ATG9A, DYSF, TMPRSS4, VPS13D, DCAF17, IFT122, C8orf58, BTN2A1, C1QTNF6, DYNC2H1, SEC16A, UTP4, TEKT2, ZNF627, CCDC25, VPS33B, KLC1, SLC2A14, HAP1, TJP1, C6orf52, ZNF827, KIF12, UBN2, PEAR1, ZSCAN30, ANXA2, DHDDS, SLC11A2, MZF1, TTC31, DSN1, FLNC, MRPS25, SYT7, SPTBN4, ABCA1, DCUN1D2, NT5C3A, ZNF615, MIB2, HAX1, BECN1, GALE, COLEC11, XKR8, MBNL1, MAP4K4, TTC21A, KCTD7, SS18, SHROOM1, CBY1, PSAP, NUMA1, TSACC, SMG7, ARHGEF10L, MBD1, BTBD9, PHKG2, FADS2, IVNS1ABP, CIZ1, KIF23, GLOD4, PHF1, MOK, PTBP2, CUTC, PHC1, TMEM62, CEP41, FAM114A1, STAG2, CFAP119, SRRM1, B4GALT3, LTB4R2, DUS4L, KLHL24, SNAP23, CFAP300, LNX2, FAM124A, NSUN7, NLE1, ANKRD26, MFF, TANGO2, RNPEPL1, TCEAL3, RCC1, TUG1, CDCA3, TONSL, DST, ARHGAP17, QTMAN, FRS2, LRMDA, IRF7, PHACTR4, HSF2BP, CAPN15, CORO6, RASGRP3, TTLL3, SUOX, ANO6, DDX41, POLG, DCTN1, IMPDH1, BEST1, CCDC90B, RAPGEFL1, CARMIL2, FUT8, NDOR1, FOXN2, CAPN8, RSRC2, PELI3, MTMR11, NHERF2, COL16A1, PRRG1, CDHR3, SLX1B, NFAT5, ABHD12B, TOP3B, CLK4, TRMU, GABRA3, ITPK1, RTN4, SMPDL3B, GSTM4, RIMS2, ADGRL1, FBRSL1, AP3S1, HMGN1, DPP7, ZNF250, TMBIM1, BCL2L2, PSMC5, C8G, UNC45A, DNAJB2, FOXRED1, HARS2, ZNF611, TBC1D5, ST6GALNAC6, CDK11B, GPRASP3, SLC29A2, SERPINA1, AFTPH, TRIM32, CCDC126, HSF4, IQCK, DALRD3, TCP11L2, ZNF226, KLHDC4, RNF146, SSC4D, ABHD5, SGSH, HEMK2, GPATCH8, IFT80, OSBPL8, RWDD3, INTU, HROB, LRP1, NCAM1, EPB41L1, PLPPR2, MDK, PACSIN2, PISD, RPRD1A, CCNE1, C21orf58, DHX58, EFHD2, SLC23A2, MMP17, TRIM28, RAD52, PPP3CB, LCA5L, SPEG, TMEM259, E2F6, PLPP2, ZNF527, EIF3E, CYB5R4, PAOX, PABPC1L, SMC4, DGKD, CXXC5, STAU1, ATP6V0B, ARIH2, CEP192, PUS1, ESYT2, PHB1, MPC1, FLAD1, SMARCD3, FCGRT, CDK10, GLB1L, BUD23, IQSEC2, BCORL1, HNRNPH1, CR2, INPP5F, KRT15, ADORA1, EPHX2, EMC10, HDAC11, CEP164, LARP7, ACACB, TADA2A, IL24, SNUPN, TFAP2E, OFD1, IL15RA, SPOP, ZSCAN26, GAS7, RABGEF1, PARD6G, ZNF91, CNEP1R1, TVP23C, ATP13A3, UCHL5, IL4I1, PSME3, IDNK, TRIM5, ARHGAP21, RNF34, NRP1, B4GALNT1, TTC8, IZUMO1, TRPT1, DDX17, RNASEH2B, ATP13A2, CS, CCDC24, GEMIN4, PIGT, ERMAP, R3HDM2, NAT9, RCBTB1, SPEF2, PLEKHG4, FTCDNL1, ZNF254, TUBGCP6, PLOD3, DOCK6, HSDL1, PAM16, PTK2B, ZNF41, FGFR4, ERGIC3, CDK11A, DNAL1, PLCD1, PILRB, SPIDR, USP28, HDAC10, DZIP3, TMEM147, FSCN2, SLC17A9, NF1, RACGAP1, ZNF846, SH3YL1, NDUFC1, ELF2, ST3GAL3, TAF1A, SAMD4B, ANAPC11, CPNE1, PSMD11, TIAL1, DGLUCY, RGS12, MPZL1, MEGF6, SLC71A2, NKAPD1, AZIN2, ACAP1, NIN, ZRANB3, SLC12A4, BRD4, PUS10, IL16, METAP1, FASTK, TMEM52, ZNF573, GRIN1, AGAP6, TSFM, CNPY3, ULK4, RMND5B, SENP2, NAPB, NARS2, CPT1B, ZC3H8, RPE, SKA3, MAP3K7CL, RILPL2, UROS, SLC25A19, CRYL1, ZNF185, FBXO38, POC1B, AMDHD2, BTBD3, SIKE1, METTL8, P4HB, MPI, DAGLB, CD44, SLC22A15, IMMT, NBPF9, SHBG, TPM2, POFUT2, OCIAD1, GPR161, TMEM116, CIITA, SCML1, PCNT, SANBR, PATZ1, GINS1, TBC1D32, COL9A3, RIN3, ZFYVE21, TERF1, SZRD1, PRDM5, FCSK, ACAD10, SBNO1, MACC1, NDUFA10, TEX22, BCAP29, MRPL43, INTS6, PCMTD2, KIAA1191, DIP2C, MIER1, MYL6, SERF2, MMP24, MPPE1, KLK7, TIMCC, ROBO3, IRAK4, CREM, FAHD2A, NBPF26, POLK, L1CAM, SHF, TRPV3, PAFAH1B2, RALGAPA1, NDUFAF7, FAHD2B, DHRSX, PNPLA7, WDR41, DDIT3, NPAS1, TRIM74, ABCD4, SLC25A23, RTN2, INPP5K, DTNBP1, ACSS2, NEK1, TDRD1, TRIM16, CNOT7, EIPR1, GPR137, GBA2, SECISBP2, PSRC1, WDTC1, TMTC1, TROAP, ZGPAT, BEAN1, CFAP69, CACNA1D, OGFOD2, TTC39A, ZNF322, G3BP2, KLF7, LRRC75B, UBE2V1, ZACN, FRMPD1, CARD8, TYMP, CDK5, AGAP4, NDUFAF6, MRRF, USF2, DENND1C, ELOC, LGR6, ABCB4, ZNF778, BRPF3, PPIE, ITGB1, CD300A, RAPGEF2, TNRC6A, NBAS, NUP62, SLC2A8, PRELID2, PLPP1, JPT1, SCLY, PAEP, P2RX6, AFMID, TESK2, BAZ2B, MLXIPL, IFI27, BAIAP3, MVB12B, BOD1L1, ZNF263, EEF1D, PLEKHM1, SLC38A6, WSB1, SLC30A4-AS1, KATNIP, ZNF248, DOCK3, ZDHHC20, GFRA3, STARD3NL, PLEKHH3, GOSR2, ZBTB7C, KLRK1, B3GNT4, DISC1, R3HDM1, ERO1A, TMEM44, TRMT2B, ZNF195, TBC1D14, ZNF273, GTF2I, CEP70, CHRNB4, EXOG, MRPS28, HSD11B1L, CENPX, VPS28, KRABD4, ZNF444, PSMC3IP, MOGAT3, ANK3, PARPBP, TLDC2, PAN3, ACACA, GMPR2, NUF2, SORBS2, PBRM1, NEO1, ANKDD1A, CCT6B, EPS8L1, WDR20, ITGB7, ZNF10, TMEM63A, PLEKHG3, SRR, CEP120, PDP2, ATP8B3, PLD3, MBNL2, LBX2, HIVEP1, ITSN1, ZNF384, FAM13B, MYADM, SFXN5, NKD2, ELK3, PKP4, CALB1, RHCE, DNAJC27, CD6, RAB24, TAF5, TMEM67, B4GALT4, IRF3, FAM156B, MKI67, NBPF12, GYG2, TTC13, SETD9, ABCC3, IGSF9, CPLANE1, SYNRG, AMD1, ITGA10, ZNF214, TLL2, SMCO2, PPP6R3, AFF1, EPOR, MTMR12, SLC16A6, KCNG1, PRR5, TMEM107, EFEMP2, NPM2, ETFRF1, PCGF3, ETV1, BCS1L, LCN10, RDH11, GIPR, RNF19A, DMKN, DDHD2, DMXL2, TMEM175, HAGH, ANKRD33B, TUFT1, CPNE9, EBF3, VEPH1, MDM4, PDIK1L, AOPEP, BOC, TOM1L1, ZFP62, FAM149A, MYO1F, GAPVD1, SPECC1, KCTD17, PRKAR1A, MEIS2, DCLRE1C, FKBP10, PLEKHH2, DDX46, CALCOCO1, PRKCI, DLG4, MECR, ZBTB21, DEF8, NDEL1, METTL25B, NSMAF, GULP1, ST7L, CCDC188, NIPA1, STAT6, RFX2, TNFRSF19, IRAG1, MKNK2, ZNF266, CEP57L1, OSBPL6, ARHGAP27, TET2, OBSL1, HYAL2, SOD2, BAIAP2, DHRS12, LEF1, ZNF45, SLC35A3, ACTG1, ZSCAN32, MYNN, METTL15, CDC7, NDUFS8, AKNAD1, ZNF605, ATP5PO, SPIN1, HP1BP3, HELZ, PPP4R4, HMBOX1, SLC25A26, COBL, ITGAM, EED, SLC45A4, LAMTOR3, LRRFIP1, ZNF782, GRHL3, GPC2, RBFOX2, AMT, GUCD1, DCXR, GLT8D1, ZNF808, SCNN1D, PYROXD2, ICA1L, DHRS2, LETM2, PPOX, ARNT, MFAP3L, TNRC6C, TIRAP, PIK3R6, AMN1, THNSL2, WARS1, TATDN1, CMIP, CTTN, PLEKHJ1, CRAMP1, CC2D1B, PIAS2, ATP5MG, RUNX2, ZNF592, SYTL4, TOP6BL, TRIM66, CMTM1, IFI16, TM2D1, UBR7, KAT6A, ZC3H13, NAP1L4, BRSK2, EFNA1, MTSS2, GUK1, MOB4, EML2, GATD3, MCTP1, SLC25A45, ZNF324B, BFAR, VDR, SLC38A9, CD22, DPEP1, SLC66A3, PFN4, CDK7, TRIM9, BBOF1, PRUNE2, SULT1C2, ATXN1, NSUN4, ASAH2B, PPIL3, CIAO3, RELCH, C4orf36, STX16, NDUFA12, TPRA1, PATJ, ATXN7, MPP2, PNKP, TMEM91, LTBP1, ANKRD52, MSTO1, CSMD3, UBE3A, ZCWPW1, SERGEF, SMTN, ADGRB2, KCNN4, PCNX3, PIGO, PRXL2B, AK8, MRPL42, ENTR1, PRR5L, MBNL3, CPLANE2, WNK2, TBC1D7, GAS6, ZNF780B, PAX6, LRTOMT, ZNF207, MTA1, CPA5, SH3BP2, ZNG1E, TSGA10, HEATR6, FRMD8, ARHGEF2, RBMS2, MAP2K3, FAM81A, NAT1, STRADA, PPP1R37, ETF1, PER1, ERCC6, PCED1A, DENND5A, CLCN2, TOP3A, PRKCE, GLMP, PORCN, UNK, VEZT, PPP1R1C, SOCS7, PRPSAP2, ZNF35, RASSF7, MED17, MROH8, RABL2A, ARMCX4, ITGA3, SPACA6, DENND2B, IMMP1L, OSBPL2, C4orf33, LARP4, ECHDC2, TRIM45, DNASE1, PNPLA3, RGL3, INO80E, ZNF12, DDHD1, GFPT2, AP2M1, FTO, PWP2, DIS3L2, WT1, LCLAT1, RUFY3, PSTK, SGSM1, EOGT, USP8, CTNNBIP1, IL17RE, BRSK1, ZNF350, PML, WBP1, SLC25A27, ZBTB14, RPL23A, DBF4B, KRT7, MDGA1, POLM, GRHPR, ARMC10, BTN3A3, MTCL3, ZBP1, RNF38, EPM2A, USO1, SPOCD1, ETV6, B9D2, PRPF39, RNH1, IL17RC, UFM1, DNAH14, FOXM1, TRPM2, LYG1, ITPRID2, CCP110, BTN3A2, PAQR3, CHEK1, GOLGA8B, KANK1, INPP5J, ACTR3B, EMC9, OSER1, NMNAT3, ANKRD36B, LTBP3, ZNF433, TBCEL, GOLGB1, RLBP1, BICD1, ADGRE2, BTBD2, TTLL6, SCAF11, UNC5CL, AURKB, CXXC1, RFFL, NPRL2, ROBO1, UBE2V2, RBM10, CENPT, EXO5, QKI, FRMD6, SPMIP5, PHLDB1, TFF2, AKT2, MAP3K15, LOC102724594, DAG1, DNHD1, CREB5, SKAP1, PPP3CA, HAPLN3, SNRK, ZNF551, NBPF15, IFNGR2, ENTPD6, SCN8A, TMEM182, ALDOA, MVD, ERMARD, TMEM255B, ZNF816, PTPN6, TNK2, GKAP1, KLHL30, TRAPPC9, SUN1, GARIN2, UPF3A, C2CD5, CDC37, TFB2M, ZNF791, SLCO4A1, SLC44A3, GPR155, DCTD, MOB3A, CAB39L, CDK2, ERBIN, ZNF786, TBC1D9B, CYP4V2, MLPH, FBXW10, NBPF1, DAP3, TIMM23B, CDKN2A, HPS1, AMPD2, POLR1B, ATOSB, ZSCAN9, CTDSP2, MMP24OS, C9orf78, ZNF410, CTBP2, ERP44, ASAP2, CCDC57, CCDC150, CFAP144, SIRAL2, PARN, GARNL3, STK33, CNOT9, CSF3, PLCB4, MAGIX, CTNND1, ZZEF1, ECT2, HSD3B7, TLK1, RBMS1, ACSL4, TTC23, ARFGAP2, ADAMTSL2, CLBA1, PPIL6, ATP11A, NAXD, IP6K2, DNAH12, ESM1, UBXN11, ARF4, PLD1, WASHC2A, STPG4, SLC52A2, TMEM14B, ZNF618, ZBTB25, ZNF518A, RBM42, ZNF202, WDR91, BACH2, TCOF1, CDK14, PLA2G4B, SDCCAG8, CENPS-CORT, STING1, B3GALNT1, CANT1, TSPYL2, CEP290, PIP5K1C, ZDHHC11, FAAP20, AHI1, ABCB8, ALOX12B, ENPP5, SLC68A1, PFKFB1, MRPL55, WASF1, NT5C2, CHD3, PSPH, ESRP1, TFR2, FBXL13, RHBDL1, PCM1, PLEKHG1, FUBP1, SMN1, PCYT1A, HM13, RAD51D, RPL41, EME2, BCL2L11, TMBIM6, ANKRD13C, RPL17, CELF1, TARBP1, LGMN, TSPAN31, EXTL3, NAA16, HNF1A, NSUN3, MEGF10, BTNL9, EXOC3, DCAF11, TARS1, GDPD5, CCNJ, RARS2, CRAT, IKBKG, NUB1, ABLIM2, PTAFR, GIPC1, MAP1LC3B2, TXNRD1, TTPAL, POLR2J3, NAA20, USP53, FAM184A, ARL14EPL, ADAM22, KLK10, EIF4G1, NFKBID, OGT, ZFAND2B, IQCE, TEPSIN, NIPA2, PAFAH2, PRDM1, ZNF691, ENGASE, DNAAF4, TKFC, DGKA, NUDT7, ETV7, FBF1, SLC25A43, ESYT3, RGS19, LDHD, RASSF5, EVA1A, METTL5, CIRBP, MRNIP, AP3S2, ANKRD54, PTPN13, TNC, NAGPA, CAP1, LTO1, DEDD2, HSF1, PAX5, PPP6R2, RBM23, TRPC4AP, PITPNM2, ZFPM2, ZNF143, ZNF83, TMEM267, MAPK8IP3, TMEM229B, GTF2H2C, SYTL3, ICOSLG, EIF4A2, RBM44, NR1H3, TRPV4, FANK1, ABCC1, MSANTD2, MAP4, LIMS2, UBE2Q2, MRPL48, NDUFS3, CD59, PIKFYVE, GLYCTK, GALK2, LRRC34, MFAP2, ASCC2, TOGARAM2, PPP1R12A, INTS11, CDK20, VOPP1, SCAP, AMZ2, TMUB2, MATCAP1, MLKL, ATXN2L, EVA1C, TUBD1, YAF2, MINDY2, TCF7L2, HTRA2, KMT2D, NRIP1, ARHGAP33, KDM1B, AIFM2, NAA25, RAB15, PSME3IP1, STEAP2, SSBP3, TARS2, SLC25A14, PIWIL4, UBE2K, LRRC37B, PRMT7, ZNF608, ADAM8, IFT46, CLMN, SNAPC5, AURKA, SPATA7, IKZF4, GGT5, RSRP1, PGAP1, CSTPP1, FGFR1, SLC35D4, TMTC4, BTBD16, BRIP1, PHYKPL, SLC12A8, BROX, RPL3, SNX17, LSM14B, TARDBP, TMCO4, SPIN3, APOLD1, SPAG8, ZNF780A, DBN1, BHLHE40, CTDP1, GSDMB, PRKAG1, OSBPL9, THAP6, ANKRD10, ZNF695, NMU, AREL1, CACNB4, GTF2H1, ZNF223, ZNF189, ELF3, SLC16A14, USP48, UQCC1, CSMD2, SPAG4, MCTP2, MAPKAP1, NTAN1, EMP3, SMAP1, ADAMTSL5, BCAS3, CLIC5, ITPR1, AKT1, SLC25A17, MRPS15, ASTN2, ZSWIM7, APOL3, IL1RAP, PLEKHG2, KLHDC1, MTMR2, ASIC1, RBM27, PLB1, PLA2G6, SLTM, FBXL2, MPST, CLCNKB, ELAVL1, PADI1, RPS24, LRRC20, SLC25A16, PUF60, RPS6KB2, MARK2, SNED1, PABPC4, BCO2, FLII, CARD9, OBSCN, WDR27, HPN, NUDT2, NPHP3, DNM1L, CNDP2, FRA10AC1, ORC4, HCFC1R1, ZNF17, NEURL1B, STK31, MRPS6, NME4, LCA5, IFT140, POLB, ABCG1, ISOC2, ZNRD2, MED12L, MTERF4, ITGB1BP1, ADGRG2, GABARAPL1, QSOX2, POLD1, PLAGL1, ANKAR, SMYD3, NOD1, IFT52, IBTK, PTGES3L-AARSD1, NELFA, MBTD1, SYT8, KCNE3, ALKBH3, DCHS1, ELAC2, XRRA1, ST3GAL5, MAD1L1, TEDC1, RNASET2, TLN2, DHDH, PAM, RBM12B, B9D1, ZNF320, JAML, LRRC23, CFAP44, PLXNB2, TEX264, BLOC1S5, HYCC2, EPHA10, FDXR, ELMOD3, FKBP7, TMEM258, PINX1, OGFOD3, ATG13, FAM219B, PABIR3, ULK3, PYM1, LRP8, ALDH16A1, CCDC158, NEDD4L, NEK5, ARHGEF12, AMBRA1, GLS2, CCDC93, BCL2L12, MEGF8, ABI1, ZNG1B, ZFAND4, NAV3, ARHGEF28, ZNF706, CALD1, ZC3H14, NCALD, DNMT3B, AIFM3, ILF3, IQCH, GNPDA1, CBFA2T3, C2orf42, PCSK4, CEP131, OCEL1, ALKBH8, LPIN1, ZDHHC24, CCDC66, ACBD5, SLCO4C1, IL12RB2, ZNF3, HAUS4, CCDC30, YDJC, COL13A1, NPIPB5, ACHE, ANKS6, CEBPZOS, MACF1, FGGY, DNAJB4, SOX13, TRDMT1, CHTF18, UPF3B, HSPD1, PBX4, IFT22, METTL23, SLC17A7, CRYZL1, CCDC18, RGMA, TSPAN5, ENDOV, PDLIM2, SPATS2L, FUZ, GALNT11, SIPA1L1, TNPO2, BCL2L13, UBIAD1, USP45, STRIP1, TRNAU1AP, ZNF317, TSPAN14, CCDC191, USP40, MKS1, APTX, BANP, KTN1, NRL, TNFAIP2, NLRP1, SCART1, SPRY4, FBXO25, DPAGT1, ALS2CL, MYRF, ZNF276, ATP7B, POGZ, EDA, PHB2, SRSF5, USP42, ARHGAP44, SLMAP, IFT20, C2orf92, MECP2, CABIN1, PPIA, CAMK2G, CYRIB, LCOR, GSN, SH3PXD2A, AKAP9, HDX, CENPE, TFDP2, RAET1G, AMMECR1L, COL6A2, SEC63, S100A13, MYO15A, FLT3LG, ZMYM6, FBXO9, ANKMY1, MAPRE3, CORO7-PAM16, TARBP2, C14orf93, TINAGL1, IL6R, BKGD, TRPV1, YAP1, ENOSF1, RACK1, NR2C2, NAB2, ARHGAP32, PIGL, DTWD1, CREBZF, MYEOV, PRRC2B, GTPBP1, CACNB3, DRC12, CLTCL1, GLB1L2, ASPHD1, PDE9A, GDPD3, RPGRIP1L, DEPDC4, MBD5, THAP9, CHD6, SHC2, THAP5, DBI, ACTMAP, FAM193B, ZNF561, UBOX5, KLHL2, CNOT1, PRUNE1, MYL3, ZNF641, CATSPER1, ZNF664, VSIG10, TAMM41, CAMLG, WASHC2C, SNAP25, ARFRP1, PARD3B, THADA, CAMK2B, NEDD1, TATDN2, CPT1C, PRX, RBP1, MTMR3, CTSH, MTHFSD, SLC4A3, ADAM10, ADCY9, RNF216, PDPK1, AP1G2, DCST2, MCRIP2, GOLGA6A, LTK, MCMDC2, IMPA1, B3GAT1, DOCK7, ZNF160, DHRS3, PIGA, CCDC183, MPHOSPH9, ZNF721, CASP8AP2, ANP32B, RAPH1, INCENP, LINS1, TRAPPC13, NSMF, CRELD1, ZHX3, MICAL3, SPATA6, NOXA1, PGAP2, TUSC2, FIGNL1, BCAT2, COPZ2, HACD3, REPS1, GRK4, IRF5, TREH, REC8, E2F8, FHAD1, ATE1, FOXJ3, CFAP70, AP1G1, BICC1, SLC22A17, ADARB1, ARSA, ZNF419, PAK4, SLCO6A1, CPSF7, LCAT, MRPL9, CCDC77, RLIG1, SPTBN2, IL11RA, PIP4K2C, TMOD3, FLOT2, TNIP1, MAPK1IP1L, MFSD8, ZNF354B, AKR1E2, MROH6, NOTUM, DRC4, EXOC7, HSD17B4, RBM6, BCLAF3, C3orf18, ZNG1A, INO80B, ENC1, TNFRSF25, SREK1, PAX8, USP19, MYCBP2, ZFYVE16, SLC9A5, TRMT1, TMEM45A, TASOR2, BRD9, MMAB, SH3TC1, SUPT7L, DYRK4, RPS6KL1, MEIS3, POU2F1, ADAMTS17, UNC13A, ANO4, NAGLU, RSKR, HDAC7, GATAD2A, NSL1, BMP1, WDR81, SPATA9, RAD51AP1, GRB10, BCKDK, SHFL, ZNF774, REV1, CEP170, SMARCA4, AGBL2, MCEE, COMMD6, CATSPER2, POGLUT1, ZNF28, SLC35A2, NDUFS1, MNMIP1, FHOD3, FAM149B1
